Paper: PMC6570669
Gene lists read by software from the paper's tables and supplementary files (Rummagene). Names were converted to human gene symbols, whatever the organism studied; row order is not kept.

Column: 10142_2019_658_MOESM1_ESM.xls-List_of_detected_SNPs-gene_entrez
Caption: reference are presented in Table 3. As can be observed, the novel method detects **1**  (XLS 614 kb)
Genes (526): ABCA1, ABCE1, ACAA1, ACOT12, ADAM12, ADAMTS16, ADAMTS18, ADARB2, ADCY2, ADCY3, ADCY9, ADGRB3, ADGRF5, ADGRL2, ADGRL3, ADGRV1, ADH1C, AGAP1, AGBL3, AGMO, AGPS, AGTR1, AKIP1, AKIRIN1, ALKBH1, AMPH, ANKS1B, AOAH, APBB2, ARHGAP21, ARHGAP24, ARHGEF3, ARL6IP6, ARNT2, ART3, ASAP1, ASIC2, ASNS, ASTN2, ATG16L1, ATP2C2, ATP9A, AUTS2, BHLHE40, BICRA, BLNK, BLTP3B, BMP5, BORCS5, BRINP3, BTNL2, BTRC, C1GALT1, C1orf174, C4orf36, C6, C6orf118, C8B, CA10, CA8, CACNA1A, CACNA1C, CACNA1E, CACNA2D3, CACNB2, CACUL1, CADPS, CALHM6, CALN1, CARD11, CAT, CATSPERB, CCDC141, CCDC149, CCDC85A, CD274, CDH13, CDH18, CDH2, CDH4, CDK13, CDYL2, CECR2, CELF2, CENPE, CETN1, CFAP263, CFAP95, CGNL1, CHL1, CHRM2, CHST6, CLEC5A, CLK4, CLNK, CMIP, CNOT6, CNTN1, CNTN4, CNTN5, CNTNAP2, CNTNAP5, COL1A2, COL24A1, COL4A2, COL9A1, COX15, CPE, CPNE4, CPS1, CREB1, CREB5, CRIM1, CRTAM, CRYL1, CSF2RA, CSMD1, CSMD2, CSMD3, CTNNB1, CUBN, DAB1, DACH2, DCP1B, DCTD, DDC, DDX18, DENND2B, DEUP1, DGKB, DGKH, DHRS3, DISC1, DLD, DLG2, DLGAP1, DMBT1, DMD, DNAH5, DOCK1, DOCK4, DOCK8, DOCK9, DOK6, DPP6, DPYSL3, DRP2, DSCAM, DSE, DSTYK, DYM, DYSF, EBF2, EDEM3, ELMOD1, ELOVL6, ELP1, ELSPBP1, EMP1, ENO1, ENPEP, EQTN, ERC2, ETV6, EXO1, EXOC6, EYA4, FAM171A1, FAM180A, FAM234A, FAM81A, FANCA, FAXC, FBXL17, FBXO32, FBXO8, FEZ2, FGF14, FGGY, FHIT, FHOD3, FKBP15, FLT1, FMN1, FMN2, FMNL2, FREM2, FRK, FRMD6, FRRS1L, FSTL5, FTO, FUT9, GABRG2, GABRG3, GALNT2, GALNTL6, GAREM1, GARIN1B, GATA4, GJD2, GKN1, GLCCI1, GLIS3, GNAO1, GPC6, GPCPD1, GPR158, GPR180, GPRIN3, GRAMD1A, GRAMD4, GREM2, GRID1, GRIP1, GRM3, GRM8, HABP2, HEPHL1, HHAT, HLX, HS3ST4, HS6ST3, HTR3C, IGF1R, IGHMBP2, IGSF5, IL1R2, INPP4B, IP6K3, IPCEF1, IQCJ, IQSEC3, ISM1, ITK, ITPR1, ITPR2, ITPRID1, JAKMIP2, JAML, KANK1, KANSL2, KAT6B, KAZN, KCND2, KCNH1, KCNH7, KIAA1217, KIRREL3, KLF7, KLF9, KRT27, KRT7, LANCL3, LARGE1, LEPR, LINGO2, LIPC, LMCD1, LOXL2, LRFN5, LTBP1, LYN, MACC1, MACROD2, MAGI2, MAML2, MAN1A1, MAP1B, MARCHF1, MBOAT1, ME3, MEAK7, MECOM, MELTF, METTL24, MFSD1, MGAM, MICU2, MINK1, MROH2B, MSANTD2, MSH3, MSRB2, MTUS2, MTX2, MUC15, MYH15, MYH3, MYO16, MYO1E, MYOM1, NAALADL2, NALF1, NAV2, NAV3, NCKAP5, NDST3, NEBL, NEGR1, NEIL3, NEK7, NELL1, NFASC, NFIA, NKAIN2, NOVA2, NPAS3, NR0B1, NRCAM, NRG1, NRG4, NRSN1, NRXN1, NRXN3, NTM, OPCML, OPHN1, OPN1SW, OPRM1, OR10G2, OR51E2, OR8K1, OR8U1, OR8U3, OTOG, OTULINL, PACRG, PAK5, PARL, PCDH7, PCED1B, PCNX2, PCSK5, PDE10A, PDE11A, PDE6A, PDSS2, PEMT, PHACTR3, PIEZO2, PIK3C2G, PIK3CB, PITPNM3, PKHD1, PKIB, PKNOX1, PLD5, PLEKHA2, PLEKHG1, PLEKHH2, PLXDC1, POC1B, POLD3, POLR3B, PPA2, PPARGC1A, PPARGC1B, PPIL1, PPM1H, PPP2R2C, PPP6C, PRDM6, PREX2, PRIM2, PRKACB, PRKCE, PRKCQ, PRKG1, PRKN, PRP4K, PRPF40A, PRSS54, PSORS1C1, PTGER3, PTPRB, PTPRD, RAB12, RAB44, RAP1GAP2, RARRES1, RASGRF2, RBFOX1, RBM20, RCBTB1, RCSD1, RELL1, RELN, RERE, RFC1, RGS10, RIC1, RING1, RNF144B, RNGTT, RNLS, ROBO2, RORC, RPA3, RRM2B, RUNX1, RYR2, RYR3, SCD, SCUBE2, SEC14L5, SEC24B, SEMA6D, SGCG, SGCZ, SH2D4A, SH3BGR, SH3BGRL2, SH3PXD2A, SH3PXD2B, SHISA6, SLAIN2, SLC11A2, SLC16A1, SLC1A1, SLC22A24, SLC23A2, SLC35F3, SLC38A4, SLC44A4, SLC47A1, SLC6A11, SLC6A5, SLC7A2, SLC8A1, SLCO3A1, SLIT3, SLX4IP, SMCO4, SMIM35, SMOC1, SMOC2, SNAP25, SNAP91, SNTG1, SNX7, SNX9, SORBS1, SORBS2, SORCS2, SOX5, SPATA18, SPTY2D1, SRGAP3, ST6GAL1, ST8SIA6, STEAP1, STK31, STK32B, STK39, STOX2, STRA8, SULF1, SULT2A1, SVIL, SYCP2L, SYNE3, TACC2, TAFA1, TBC1D22A, TBC1D8, TCAIM, TENM3, TENM4, TEX36, TFR2, TG, TGFB2, THSD4, THSD7B, TIAM1, TJP1, TLN2, TMCC3, TMED3, TMEM132B, TMEM132D, TMEM176B, TMEM81, TMEM9B, TMTC3, TNRC6A, TP63, TPH2, TPST2, TRAPPC12, TRAPPC3L, TRIM14, TRIM9, TRPM3, TSBP1, TSEN15, TSHZ2, TSPAN1, TTC6, TULP4, UBR5, UGT2B4, UHRF2, ULK4, UMAD1, UNC13A, USH2A, UST, UTP18, UTRN, VRK2, VSTM5, VTI1A, XPNPEP3, ZBTB38, ZBTB41, ZDHHC14, ZDHHC20, ZFHX3, ZFPM2, ZNF138, ZNF326, ZNF345, ZNF385D, ZNF749
